Paper: PMC11244277
Source: Rummagene, which extracts columns of genes from supplementary tables. Genes are given as human symbols even where the study used another organism, and not in the table's order.

Column: polymers-16-01895.nxml-Table_1-Encoding_Gene
Genes (12): AARS2, COL1A1, COL1A2, COL27A1, COL28A1, COL2A1, COL4A2, COL9A2, CRY1, ELAVL3, ITGA10, JARID2
